Source: Rummagene, which extracts columns of genes from supplementary tables. Genes are given as human symbols even where the study used another organism, and not in the table's order.

Genes (20): EED EPC1 EZH1 EZH2 MBTD1 MTF2 PCGF1 PCGF2 PCGF3 PCGF6 PHC1 PHC2 PHC3 PHF1 RING1 RYBP SCMH1 SCML4 SFMBT1 SUZ12
Column: jtd-15-05-2402.pdf-3-Unnamed_0

Genes (27): ASXL1 BAP1 BCOR BMI1 EED EPC1 EZH1 EZH2 MBTD1 MTF2 PARP3 PCGF1 PCGF2 PCGF3 PCGF5 PCGF6 PHC1 PHC2 PHF1 RING1 RYBP SCMH1 SCML2 SCML4 SFMBT1 SFMBT2 SUZ12
Column: jtd-15-05-2402.pdf-4-PHC3

Genes (16): ANLN BIRC5 C16orf89 CENPA CYP4B1 MELK MYBL2 NEK2 NUF2 PGC PIGR SCGB3A1 SCGB3A2 SFTPC TOP2A UBE2C
Column: jtd-15-05-2402.pdf-8-Unnamed_0

Paper: PMC10267909
